Paper: PMC5565152
Gene lists read by software from the paper's tables and supplementary files (Rummagene). Names were converted to human gene symbols, whatever the organism studied; row order is not kept.

Column: v2.xml-Table_1-Human_Primers
Genes (7): ANKRD1, CXCL1, CXCL2, CXCL8, EDN1, IL6, IL7
